Paper: PMC4773011
Source: Rummagene, which extracts columns of genes from supplementary tables. Genes are given as human symbols even where the study used another organism, and not in the table's order.

Column: pone.0149976.s004.docx-0-Gene_symbol
Caption: to normalize the expression data. The primers used for gene validation are listed in **S2 Table**  List of Primer sequences used for validation of RNA-seq results.(DOCX)  Click here for additional data file
Genes (17): PCYT1B, LRRN1, DMC1, DDAH1, DEAF1, GAPDH, PRR3, DAB1, STAT6, ATF3, ELK1, NFKBIA, RHOB, GLI1, THY1, HES1, PRKCSH
